Gene lists read by software from the paper's tables and supplementary files (Rummagene). Names were converted to human gene symbols, whatever the organism studied; row order is not kept.

Genes (12): KCNH2, KCNQ1, ANK2, SCN5A, KCNE2, SNTA1, AKAP9, KCNJ5, SCN4B, CACNA1C, KCNJ2, CAV3
Column: tacg-6-001.nxml--Name
Caption: et al2 and Wang et al3,4 noted that mutations in the KCNQ1, KCNH2, and SCN**5**  Short-QT syndrome (SQTS)KCNH2KCNQ1KCNJ2CACNA1CCACNB2bCACNA2D1

Genes (5): KCNJ2, CACNA1C, KCNH2, KCNQ1, CACNA2D1
Column: tacg-6-001.nxml--Gene
Caption: et al2 and Wang et al3,4 noted that mutations in the KCNQ1, KCNH2, and SCN**5**  Short-QT syndrome (SQTS)KCNH2KCNQ1KCNJ2CACNA1CCACNB2bCACNA2D1

Paper: PMC3699290
